Source: Rummagene, which extracts columns of genes from supplementary tables. Genes are given as human symbols even where the study used another organism, and not in the table's order.

Genes (5): ADAMTS4 ADAMTS5 CCL2 GAPDH IL6
Column: main.nxml--Prime
Caption: carried out on a LightCycler 480-II (Roche, Mannheim, Germany). The primers are listed in **Table 1**  List of Primer Sequences used for qPCRIL-1βIL-6TNFαADAMTS4ADAMTS5CCL2GAPDH

Paper: PMC8144533
